Gene lists read by software from the paper's tables and supplementary files (Rummagene). Names were converted to human gene symbols, whatever the organism studied; row order is not kept.

Genes (6): ABCB8, FECH, FTMT, HMOX1, SLC25A28, SLC25A37
Column: ijms-25-10468.nxml-Table_3-Gene_Name

Paper: PMC11476630
